Paper: PMC4129941
Source: Rummagene, which extracts columns of genes from supplementary tables. Genes are given as human symbols even where the study used another organism, and not in the table's order.

Column: v1.xml-Table_1-Chemokinesignalingpathway
Genes (5): PXN, GSK3B, CXCL8, JAK3, CDC42

Column: v1.xml-Table_1-NOD-likereceptorsignalingpathway
Genes (5): IKBKB, CARD8, CXCL8, RIPK2, FOS
